Paper: PMC10242253
Gene lists read by software from the paper's tables and supplementary files (Rummagene). Names were converted to human gene symbols, whatever the organism studied; row order is not kept.

Column: CTM2-13-e1294-s005.csv--Table_S1_CD4_T_markers_in_GSE163668
Caption: A flowchart of this study is shown in Figure **S1**  Supplementary Information  Click here for additional data file
Genes (115): AQP3 C12orf57 CAMK4 CCR7 CD27 CD3D CD3E CD3G CD69 COX7C EEF1A1 EEF1B2 EEF2 EIF3E EVL FLT3LG GIMAP7 HINT1 HNRNPA1 HSPA8 IL32 IL7R INPP4B LCK LDHB LEF1 LEPROTL1 LTB MAL MYC NOP53 NOSIP NPM1 OXNAD1 PABPC1 PIK3IP1 RACK1 RCAN3 RPL10 RPL10A RPL11 RPL12 RPL13 RPL13A RPL14 RPL15 RPL17 RPL18 RPL18A RPL19 RPL21 RPL22 RPL23A RPL24 RPL26 RPL27 RPL29 RPL3 RPL30 RPL31 RPL32 RPL34 RPL35 RPL35A RPL36 RPL36A RPL37 RPL37A RPL38 RPL39 RPL4 RPL41 RPL5 RPL6 RPL7 RPL7A RPL8 RPL9 RPLP0 RPLP1 RPLP2 RPS10 RPS12 RPS13 RPS14 RPS15 RPS15A RPS16 RPS18 RPS19 RPS2 RPS20 RPS21 RPS23 RPS25 RPS26 RPS27 RPS27A RPS28 RPS29 RPS3 RPS3A RPS4X RPS5 RPS6 RPS7 RPS8 RPSA SARAF SPOCK2 TCF7 TLE5 TOMM7 TPT1 TRAT1

Column: CTM2-13-e1294-s009.csv--Unnamed_1
Caption: the mechanism, we further performed an enrichment analysis of the risk score‐related genes (Table **S7**)  Supplementary Information  Click here for additional data file
Genes (999): AAAS AAMP AAR2 AARS2 AARSD1 ABCA3 ABCB8 ABCD4 ABCF1 ABCF2 ABCF3 ABHD12 ABHD14A ABHD14B ABHD15 ABLIM1 ACBD4 ACOT2 ACSF3 ACSS1 ACTR5 ACY1 ADA ADAMTS10 ADAMTSL5 ADCK2 ADGRG1 ADGRG5 ADGRL1 ADHFE1 AEN AGFG2 AGMAT AK1 AKR1B1 AKR7A2 ALDH1B1 ALG1 ALKBH2 ALKBH3 ALS2CL AMIGO1 ANKMY1 ANKRD54 ANKS3 ANKS6 ANO9 ANXA2R ANXA6 APBA2 APBB1 APEX2 APOBEC3C APOBEC3D APOL3 ARFGAP2 ARHGAP10 ARL4C ARPC5L ATF7IP2 ATIC ATP10A ATP1A3 ATP5MC2 ATP6V0E2 ATP8B2 ATRIP B3GALT6 B4GAT1 BABAM1 BAG3 BAHD1 BANF1 BCAS4 BCAT2 BCL11B BCL2 BCL9L BCS1L BDH2 BEX2 BICDL1 BIN1 BLMH BLOC1S4 BNIP1 BOD1 BPHL BRD9 BRF1 BUD23 C10orf143 C12orf43 C19orf12 C1orf216 C3orf18 C8orf33 CA11 CACNB1 CACNB3 CAMK2N1 CAMK4 CARD11 CARMIL2 CARNS1 CCAR2 CCDC102A CCDC107 CCDC120 CCDC127 CCDC136 CCDC28B CCL28 CCL5 CCNB1IP1 CCNQ CCR5 CCR7 CCT3 CCT4 CCT7 CD160 CD2 CD247 CD27 CD28 CD3D CD3E CD3G CD4 CD40LG CD5 CD52 CD6 CD74 CD81 CD8A CD8B CD96 CDAN1 CDC25B CDIP1 CDK10 CDK20 CDK4 CDK5RAP1 CENPT CEP250 CES4A CFAP68 CHMP7 CHST10 CHST12 CIAPIN1 CISD3 CIZ1 CLSTN1 CLYBL CNPY4 COA4 COL6A2 COLQ COMMD6 COMMD7 COPS6 COPS7B COQ10A COQ6 COX16 COX7C CPSF4 CRELD1 CROCC CRTAM CRTC1 CSTPP1 CTSF CTSW CUTA CXCR5 CYB561A3 DAZAP1 DBP DCAF4 DCAKD DCP1B DCTD DDX10 DDX27 DDX28 DDX31 DDX51 DDX54 DDX56 DENND2D DGCR8 DHODH DHPS DHRS11 DHRS3 DHX30 DHX37 DIABLO DIS3L2 DLG3 DMAC1 DMAP1 DNAAF5 DNAJA3 DNAJC19 DNAJC30 DNPEP DPH1 DPH2 DPH7 DRC2 DRG2 DTX3 DUS1L DUSP12 DUSP14 DVL2 ECHDC2 ECHS1 ECI2 EDARADD EDC4 EEF1G EEF2KMT EEFSEC EEIG1 EFNB1 EHMT2 EID2 EID2B EID3 EIF2B4 EIF2B5 EIF3B EIF3D EIF3G EIF3K EIF5A EIF5B EIPR1 ELAC2 ELP2 ELP3 ELP5 ELP6 EMG1 ENO2 ENO3 ENTPD6 ENTR1 EOLA2 EOMES EPHA1 EPHX2 ERAL1 ERBB2 ERI3 ERMARD ERP29 ESYT1 EVA1C EVL EXOG EXOSC1 EXOSC2 EXOSC6 EXOSC7 EXOSC8 FAHD2A FAHD2B FAM120C FAM241B FAM86B1 FARS2 FASLG FASTKD4 FBF1 FBL FBLN7 FBXL16 FBXO25 FBXO31 FBXO44 FBXW4 FCMR FCSK FGFRL1 FHIP2B FLAD1 FLT3LG FMNL3 FN3KRP FPGS FTSJ1 FTSJ3 FYN GALNT12 GALNT6 GALT GAR1 GAREM2 GATA3 GATD1 GCFC2 GCN1 GCSAM GDF11 GDPD5 GEMIN8 GFER GGT7 GIMAP5 GIPC1 GIT1 GNGT2 GNL1 GNLY GOLGA7B GOT2 GPA33 GPATCH4 GPN2 GPR18 GPR68 GRAP GRWD1 GSPT2 GSS GTF2F1 GTF2H4 GTPBP3 GZMA GZMK HABP4 HAPLN3 HARS1 HAUS5 HEMK1 HGH1 HINT1 HIP1R HIRIP3 HLA-DMA HLA-DPA1 HLA-DPB1 HLA-DRB1 HNRNPA1L2 ICAM2 ICOS IDH3B IFFO2 IFT38 IGFBP4 IGSF8 IKZF3 IL11RA IL18BP IL21R IL23A IL2RB IL32 IL7R ILF3 ILKAP IMP3 IMP4 IMPDH2 INO80E INPP5E INTS5 INTS9 ITFG2 ITGB7 ITK ITM2A ITPA ITPR3 IVD JMJD8 KAT14 KAT2A KCTD17 KDM1A KDM2B KDM8 KIFC2 KLC2 KLHDC4 KLHL25 KLRB1 KLRG1 KLRK1 KRI1 L3MBTL2 LAS1L LAT LBH LBHD1 LCK LCMT1 LDHB LDLRAP1 LEF1 LETM1 LLGL1 LLGL2 LPAR6 LPIN1 LRATD2 LRFN3 LRRC14 LRRC47 LSM4 LSR LSS LTA LTBP3 LTBP4 LUC7L LY9 LYAR LYRM4 LYSMD4 LZTR1 MACROH2A2 MAF MAGED2 MAGEH1 MAL MAN1C1 MAP2K5 MAP3K14 MAP4K1 MAPK11 MARCHF9 MATK MCCC1 MCOLN2 MCUB MECR MED10 MED24 MEGF8 MEN1 METTL16 METTL17 MKS1 MLLT3 MMAA MMAB MORC2 MORC4 MPI MPRIP MRI1 MRM1 MRM3 MRNIP MRPL1 MRPL14 MRPL2 MRPL24 MRPL43 MRPL46 MRPL48 MRPL57 MRPL9 MRPS17 MRPS18B MRPS2 MRPS21 MRPS25 MRPS26 MRPS5 MRPS9 MSTO1 MSX2 MTA1 MTA2 MTERF4 MTRFR MUTYH MYBBP1A MYC MYG1 NAA40 NAT10 NAT9 NAXD NAXE NBDY NCALD NCR3 NDRG2 NDUFAF2 NDUFAF4 NEIL2 NELFA NELFCD NEURL4 NF2 NFATC1 NFATC2 NGRN NHP2 NICN1 NLE1 NLRC3 NMT2 NMUR1 NOB1 NOC2L NOL6 NOP14 NOP2 NOP53 NOP56 NPIPA1 NPIPA7 NPR2 NPTXR NR2C2AP NSMCE1 NSMCE3 NSMF NTAQ1 NUDCD3 NUP210 NUP88 NUP93 NVL OCIAD2 OGFOD3 OPTN ORMDL3 OSBPL7 OXNAD1 P2RY10 P3H4 P4HTM PA2G4 PAAF1 PACS2 PAOX PARP3 PASK PATZ1 PBDC1 PCBP4 PCED1A PCED1B PCNT PCNX2 PCSK7 PCYT2 PDCD11 PDCD2L PDE6B PDK2 PDRG1 PDZD4 PEBP1 PEDS1 PELP1 PES1 PFDN6 PFKP PGAP3 PHB1 PHF10 PHF14 PI16 PIEZO1 PIH1D1 PIK3R2 PINX1 PJA1 PLAAT4 PLCG1 PLCH2 PLEKHB1 PLEKHF1 PLEKHG4 PLPP1 PLSCR3 PLXDC1 PLXNA3 PMPCA POLD2 POLR1C POLR1E POLR2H POLR3D POLR3E POLR3H POLRMT POMGNT1 POMT1 POP5 PORCN POU6F1 PPAN PPIE PPIH PPIL2 PPM1G PPP1R13B PPP1R16B PPP2R2B PPP3CC PPP5C PPRC1 PRAG1 PRF1 PRKCQ PRKRIP1 PRMT7 PRPF19 PRPF31 PRPF40B PRPF6 PRR3 PRR5L PRXL2B PSMC5 PSMG4 PTMA PTPMT1 PTPN7 PTPRCAP PUF60 PUS1 PVRIG PYHIN1 PYROXD2 QDPR QTRT1 RAB11FIP3 RAB11FIP5 RABL2A RABL2B RACK1 RALGDS RANGAP1 RANGRF RARG RASGRF2 RASGRP1 RASSF1 RBFA RBM14 RBM19 RCAN3 RCC1L RCN1 REPIN1 REXO4 RFTN1 RHEBL1 RHOBTB2 RHOF RHOH RING1 RIOX1 RITA1 RMDN3 RNASEH2B RNASEH2C RNF113A RNF157 RNF187 RNF220 RNF26 RNPS1 RORC RPAIN RPAP1 RPL10 RPL10A RPL11 RPL12 RPL13 RPL13A RPL14 RPL15 RPL17 RPL18 RPL19 RPL21 RPL22 RPL23A RPL24 RPL26 RPL27A RPL29 RPL3 RPL30 RPL31 RPL32 RPL35A RPL36A RPL37 RPL37A RPL38 RPL41 RPL7A RPS11 RPS12 RPS13 RPS14 RPS15A RPS16 RPS17 RPS18 RPS19 RPS2 RPS20 RPS21 RPS23 RPS25 RPS27 RPS27A RPS29 RPS3 RPS4X RPS6 RPS8 RPSA RPTOR RPUSD2 RPUSD3 RRP7A RRP8 RRP9 RRS1 RSAD1 RUNX3 RUSF1 RUVBL1 S100A8 S1PR2 S1PR5 SACK1G SAE1 SAMD10 SAMD3 SAMM50 SARM1 SARS1 SBK1 SCAMP3 SDR39U1 SELENOM SELENOW SEMA4C SEMA4F SEPTIN1 SEPTIN8 SEPTIN9 SERGEF SERPINH1 SETD1A SETD6 SFI1 SGSM2 SGSM3 SH2B1 SH2D1A SH2D2A SH2D3A SIGIRR SIGMAR1 SIRPG SIT1 SKAP1 SLAMF1 SLAMF6 SLC25A1 SLC25A23 SLC25A26 SLC25A38 SLC25A42 SLC25A45 SLC29A2 SLC35A4 SLC35B2 SLC41A3 SLC5A6 SLC9A3 SMAD3 SMAGP SMARCAL1 SMG6 SMKR1 SMPD4 SMYD3 SMYD5 SNAP47 SNAPC5 SNPH SNRPA SNRPA1 SNRPC SNRPD2 SNRPF SNRPN SNTA1 SNU13 SOD1 SORBS3 SPAG16 SPIN2B SPINDOC SPOCK2 SPOUT1 SRRT SRSF8 SSBP3 SSBP4 SSRP1 ST3GAL5 ST6GALNAC6 STAT4 STING1 STK25 STMN3 SUMF2 SUPT3H SUPV3L1 SYMPK SYTL2 TAB1 TACO1 TAF1C TAFA1 TAMM41 TARBP2 TARP TBC1D4 TBCD TBX21 TCEA3 TCF7 TCOF1 TCTN3 TDRD3 TEF TESK1 TESPA1 TEX264 TFAP4 TGFB3 TGFBR3 THAP11 THEM4 THOC1 THSD1 TIGIT TIMM22 TIMM9 TIPE1 TJAP1 TLE2 TLE5 TMC6 TMC8 TMCO4 TMEM109 TMEM116 TMEM120B TMEM14A TMEM150A TMEM177 TMEM18 TMEM201 TMEM203 TMEM204 TMEM223 TMEM25 TMEM42 TMEM8B TNFRSF25 TNK1 TOMM22 TOMM5 TOMM6 TP53 TP53I13 TPCN1 TPM2 TRABD2A TRADD TRAF1 TRAF3IP3 TRAF4 TRAF5 TRAP1 TRIAP1 TRIB2 TRIM28 TRIM32 TRIM46 TRIM65 TRMT1 TRMU TRPV2 TRUB2 TSEN54 TSNARE1 TSPAN17 TSR2 TTC16 TTC19 TTC22 TTC27 TTC4 TTLL1 TTYH2 TUBGCP6 TUT1 TWNK TYSND1 UBAP2 UBASH3A UBE2D4 UBE2G2 UBIAD1 UBQLN4 UCKL1 UFC1 ULK3 UNG URGCP URI1 URM1 UROS USP11 USP20 USP36 USP5 VARS2 VEGFB VPS4A VPS52 WDR46 WDR54 WDR6 WDR74 WDR77 WDR89 WNT10B XCL2 XPA XPNPEP2 XRCC6 YJU2 ZAP70 ZBTB4 ZBTB42 ZBTB46 ZC3H12D ZC3HC1 ZC4H2 ZDHHC14 ZDHHC24 ZFP41 ZFP82 ZFYVE28 ZMIZ2 ZMYND19 ZNF133 ZNF202 ZNF248 ZNF263 ZNF287 ZNF30 ZNF32 ZNF337 ZNF420 ZNF428 ZNF48 ZNF500 ZNF511 ZNF512B ZNF544 ZNF71 ZNF74 ZNF76 ZNF777 ZNF783 ZNF789 ZNF831 ZNF853 ZPR1

Column: CTM2-13-e1294-s004.csv--Table_S2_DEGs_between_non-severe_and_severe_group_in_GSE157103
Caption: differentially expressed genes (DEGs) between non‐severe and severe patients in GSE157103 (Figure 1H, Table **S2**)  Supplementary Information  Click here for additional data file
Genes (69): ADGRG1 ARG1 CA1 CCR3 CCR5 CD160 CD177 CD2 CD247 CD3D CD3E CD4 CD5 CD6 CD8A CD8B CLEC10A CX3CR1 DAAM2 DEFA1 DEFA1B ECHDC3 EVL FCER1A FCRL6 FGFBP2 GIMAP5 GNLY GRB10 GZMA GZMB GZMH GZMK HLA-DPA1 HLA-DPB1 HLA-DRB1 HLA-DRB3 IFI27 IL18R1 IL1R2 IL2RB IL32 IL7R KLRG1 KLRK1 LCK LGALS2 MACIR MAOA MCEMP1 MMP8 OLAH OLFM4 ORM1 PFKFB2 PRF1 S1PR5 SAMD3 SIGLEC1 TARP TBX21 TCF7 TGFBI TMIGD3 TNFRSF25 TPST1 VSIG4 XCL2 ZAP70
